Paper: PMC10168521 (part 1 of 3)
Gene lists read by software from the paper's tables and supplementary files (Rummagene). Names were converted to human gene symbols, whatever the organism studied; row order is not kept.

Column: media-1.xlsx-DLBC-gene
Caption: identified as “male-biased”, while those negatively associated with high TSI were identified as “female-biased” (**Supplemental Table 2**)
Genes (2130): TCERG1 CHAD NUPR1 ZNF566 TMED3 ZC3HAV1 SLC71A2 HDAC10 HECTD1 NDUFS3 IPO7 TNFRSF14 TSC22D2 FAM217B AFF4 ZNF646 SPATA25 CEP44 DNAH1 EBF2 SPIDR EXOSC9 STAM2 IPO8 THOC5 OSBPL11 FGD1 MTA1 PIK3C2B ABCB8 ARMC3 RILPL2 DAG1 PSAP ZMAT1 PPM1G POFUT1 EDN1 CEP97 IFT80 FICD FBXW2 CLCN3 ZBTB43 TMEM167A RANBP9 ACOT7 FBL GIT2 C8A PNPLA8 ZYG11B TMEM208 LARP4B TTPAL KCNK6 TRMT2A ELF1 MBTD1 FAM174C XYLT1 ERBIN SNRNP200 PIWIL2 UBD ZNF638 JMJD7-PLA2G4B LNPK LTN1 TRAK2 UQCR11 ZMYM4 RGS17 TMEM65 RAI1 MMS22L MRPL52 SLC35F2 STUB1 RNASEH1 SUDS3 ELK4 SRSF6 FBXO30 TCEANC PPP6R2 ARID1A MSANTD4 COX4I1 ARCN1 METTL26 MFN2 BBX ARHGEF9 ATXN2 MLST8 NDUFA9 CDIPT SP1 DNMT1 SENP1 TAF4 DOP1A ZMYM3 DHRS4L2 HSD3B7 CEP95 DLG1 AVPR1A DNAAF10 NBPF9 GPR87 CD22 CFD BARD1 RPRD2 HIPK3 TMEM41A TEN1 APAF1 SCRN3 TMEM53 WEE1 KCTD21 PCDHGA11 ENTPD5 TMEFF1 HEATR4 PCDHGA6 ATM CLASP2 SLC2A8 KIF24 RSRC1 DACT1 HOXC6 TNPO2 HERC3 PSMD7 POGK NCOR2 RNASEK C11orf65 ATG2B SS18L1 WDR31 PRMT6 NAPB GARIN1A RRN3 KLHL12 ANKRD26 GHSR PSMA2 PFDN5 RNF169 ZNF644 HSPA4L EPC2 PUS7L PER2 CHCHD1 RHBDD3 SLC35D1 CCDC61 CD2AP EIF2B4 KCTD20 SPIN1 MTCL3 TMED1 ZC3H14 SEMA6D KAT7 FAM222B SPRY2 MRPS7 CLEC2B ATOSA ANGEL2 DDX42 RPS29 DESI2 STK26 DDX17 FAM135A UBXN2A UGT8 CD63 RTCB BST1 ASL APOE TRIM68 UBQLN1 COMMD7 HRCT1 COMMD9 BCL9 CCDC88C EPB41L2 SCO2 SLC22A2 CNOT4 MRPS34 CASTOR2 HIC2 NDUFA11 PSMB9 TTF2 AXIN2 PEX1 RFXAP CLTA P2RY12 PSME2 TRIM23 SHPRH HSF2 ANXA2 NF1 UBQLN2 THAP9 ITPR3 PARG BRD10 PCYOX1 PUS7 ZBTB14 ARID1B KLHL38 GDAP2 ITSN2 KHSRP MYH10 RBFOX2 ARHGAP27 MIER3 ZNF577 TOMM7 HDDC3 SERINC4 MRPL41 LRBA CLCN6 COG6 PYCARD ZNF524 CCNE2 KRIT1 SEPTIN6 ZNF709 OVCA2 PIGK HYCC1 EXOSC4 TOP2B RAB22A STRADB ANKRD17 ATP6V1E1 ZNF148 NAA30 CD68 TMEM212 SQSTM1 HSD17B14 DAB1 ZDHHC5 ZNF738 EIF4A1 RPSA2 SEC31A MTFP1 TMEM176B CCL15 NEMP1 GTPBP8 RAB3GAP1 SRSF1 SHE PPP4R3A CUL4B MARCHF8 KDM4B NOSIP CEP57 SARNP KHDC4 RAD50 NR2C2 GPATCH2 RETSAT ZFPM2 IFT122 PCNP SPNS1 NDUFS7 PHLPP2 POP4 ANKRD27 POM121 INVS NUP160 FUOM TEK ZNF182 UBE2O UQCRFS1 DBT SEC16A XPO7 MAP3K1 RAB3A SUN1 SMAD3 NAGPA CHERP PXK COX14 CASC3 ZFYVE19 BATF PHF2 SOCS4 ZNF70 CYB561D2 SUCO ZFYVE9 GINS4 GREB1L PRR14L CLIC1 BBOF1 MS4A14 USP6NL UBAP2L MBLAC2 RING1 TMEM106B USP16 CEP120 ZKSCAN1 CRYBG3 KIAA0586 ACTN4 R3HCC1 LGALS2 PODXL GGNBP2 RAB9B INTS7 MED1 VAMP5 ADI1 NUP188 ZNF878 SHANK3 PRMT3 RPL13A TSFM NKG7 MYDGF FRMD8 LMBRD2 DIAPH1 EXOC6B TTC3 AGAP3 STAG2 NDUFB8 PRR11 ATP5F1E NBPF15 PPARD KLHDC3 BABAM1 CACNA1C LRRC40 CEACAM4 PPP1R13B SPAG9 SELENOW PDPK1 MFAP3L ZNF146 WDFY4 CHORDC1 FAM13C SMAD9 RNF20 TMSB15B BLTP1 PBRM1 GFUS KIAA1191 INPP5K FAM13B HNRNPH3 KLHL11 TACO1 QTRT2 PSMD8 RBM14 DSG4 TBCK CKAP5 PSMA3 RBX1 DCUN1D1 THAP7 TTC21B CRLF3 ZBTB44 ENDOU CYP4F22 ZKSCAN7 CHD7 PFN1 SLC12A2 AEBP2 DIP2A RAB5IF CDK5 CIMIP2A TNRC6B ZFP3 ATP5F1D TRIM25 C2CD5 PUS10 GUSB ATG4B NR1H2 CNR2 KDM4A DMAC2 SH3KBP1 DNAJB4 GEMIN5 PCDHB8 SLC9A6 RAC1 TRIM59 PSMA4 BAX PIAS3 POLR2E ARFGAP2 TMEM184C NTHL1 SLC2A10 GAPVD1 RNF2 STAG1 CHIC1 LRCH3 SLAIN2 EDA2R UBP1 GMPPA PCDHGB7 METTL1 CMKLR1 KIF18A HEATR5A SLC6A16 MED23 DHRS4 ARB2A AIFM2 HEBP1 BCLAF3 TEDC1 MARK2 ZNF251 QSER1 MED16 TECTA KIF4B TUG1 ZNF785 CCDC134 ALPK3 MRPL11 BTBD18 TRAF2 VMA12 DENND4B SCLT1 FAF2 CABLES2 NFKBIB NFKBIE USP33 WIZ BBS1 GZMB IPMK ARFGAP1 CACNA2D1 RER1 CDR2 UBN1 POLE4 ELP1 NSD1 BBS10 NIPSNAP3B MPDZ DNAJB12 ATXN7 NAA40 DMTF1 RUVBL2 USP47 RANBP6 TPI1 LRP2BP KITLG CDK12 TM9SF4 TMEM43 RSF1 EBP CARD9 EP400 USP12 PCK2 PCDHGA1 RBM39 ARHGAP23 UQCRC1 MAP4K3 TSPAN12 TULP3 EPOP LYRM4 TIA1 ZNF41 MPDU1 COA3 TAF1L SULT1C4 ATP5MK PLEKHJ1 PHF21A STK4 GIGYF2 DCAKD YTHDC2 CCP110 TOGARAM1 CCL28 SLC29A3 PHC3 ATG7 DNAH10 ELF2 ZFX MORF4L2 FUBP1 SYVN1 OR2C1 SENP6 AGO1 MYCBP2 HACE1 NKTR TFPT TOPBP1 IRX2 DOCK8 CTSZ ZFAND2B MBNL2 MAD2L2 FAM114A1 RMI1 KLHL20 SURF1 UBE2F ZNF718 STXBP5 TCFL5 SOS2 IFI27L2 TTC33 IRF3 POM121C SIPA1L3 RBM12 C5orf24 TMUB1 PKM PTPN11 RBM4B LDHD PEAK1 COG1 ZC3H4 NAT14 MYL6B CHD6 UBXN2B MTOR PPAT CIB1 FAM76B FTL MYLK ATR BAG1 C2CD3 GCDH MRPS12 SLC39A3 MTNAP1 MRPS18A RAB13 PTER BOD1L1 CNTRL FTH1 API5 MDP1 UPF1 THAP2 PRDM5 TXN2 AP2S1 RBBP5 ATXN2L NPR2 SNRPC CPSF7 TMEM267 TRUB1 TMED4 ZNF343 ATP6V0A2 YIPF5 KMT2E SACK1G LILRB4 MCC TRIM33 SSNA1 NFX1 FMR1 SPTY2D1 POLR2H CNOT6 EPHX1 H4C3 INSRR ARPC4 BRI3 TASOR KLC2 AVPI1 PSME1 NEK4 ANKRD13C CDC23 TNRC18 ZFP14 MIDEAS OMG ARNT RDH13 SECISBP2L AGPAT2 PI4KA ZNF169 SERF2 MDM4 INIP GNA11 VEPH1 E2F3 ATG101 SPAG7 LIME1 PCDHGA10 IMP3 CASP8 TBC1D10A EHBP1 STK36 NICOL1 SETD2 GALNT3 NPEPPS MMP25 PTRH2 G2E3 UVRAG UBAP2 GPR82 APOC1 FAM161B MSANTD2 ATL2 NT5DC1 MRPS5 IRS1 ERCC4 CAPG VRK3 STXBP4 TOM1 PCDHGB5 EXOSC1 PSMB6 ARL13B KLHL4 NDUFA3 SBF2 HNRNPK ALS2 PDF PDCD7 ARSA CUL5 PHTF2 TESC NBEA ZFC3H1 CALR RAB8B PIGW EGFL7 AGTRAP NDUFA6 FDX2 STRN3 ING3 UBN2 CASD1 PTCRA SLC16A7 SHROOM4 SMAD5 SLC25A26 SNX25 SLC27A5 SPAG1 NCOA3 RNF4 SLC60A2 URB2 NSD2 H3C2 NDUFA13 MDH2 KIF16B TMSB4Y SRRM2 MIER1 H2AJ RSBN1 UBE3B MIS18BP1 LRIF1 TBX18 SLIT2 FBXL15 CITED4 INSM1 RBM26 TYROBP RBPJ PLEKHA3 TMTC3 RAD52 TSSK4 TENT4A AQR COIL NCKAP1 PBX2 HEATR5B SMG1 CDC7 RBBP6 GOLGA5 CHMP4A DISP1 MICAL3 ATAD5 MTMR4 LEMD3 TDP2 MAGI1 KCTD7 GOPC CLTRN RNF44 TTLL5 ANLN COX7A2 LMAN2 APCDD1L EFR3A NAV1 DNAJC10 ARHGEF12 PRELID1 DGCR6L IGIP AREL1 POMP CDPF1 DDRGK1 ANKRD2 PTMS KDM6A S100A6 FDX1 STRBP RBM12B MT1X JOSD2 SCAF11 FHOD3 ADSS2 CEP85L GMPR NQO1 LSM14B TBC1D9B MRPL46 EMG1 DCHS1 SIK2 MMP21 NLGN4Y PKN2 ATP6V1H RBL1 MRPL38 SNUPN RUFY2 IL32 FEM1C HS2ST1 H3C11 ORM2 AKIRIN1 GALK1 RFC1 HOMER1 SKP1 EIF4E2 RHOT1 AFDN JMJD4 EXOC5 RAB32 MYL12B MAGEE1 VTI1B RIMOC1 UBR4 CRY2 AIP IL18 COG5 STXBP1 ZNF354A ARFGEF1 CLASP1 ZCCHC8 CENPI PTCH1 COPB1 NBPF14 EDIL3 APPBP2 SLC5A4 CFAP418 ZNF37A CHD8 WNK3 GID4 DMD UBXN4 ZSCAN12 NARS2 MSN DBNL ARFGEF2 TAS2R14 CHCHD5 EPC1 EMILIN3 TMF1 C1orf54 GFPT1 AKR1B1 ZNF493 HDHD3 THUMPD1 TAB3 PSMC5 CHD9 USP9Y ZNF436 CNN3 PWWP2B SCML2 BLVRB ERMP1 NDE1 PEX3 ZNHIT6 FZD8 PNISR MS4A1 PCDHB4 RANBP10 ZRANB1 SAMD4B TMEM141 NOP10 CDC34 MYO9A HP1BP3 GARRE1 MBD1 ALG10B DNAJC8 HERC4 HACD2 PCDHGB6 SLC35E1 DENND11 MFSD12 ALG5 STIL SLC35F5 BTRC SPEN GZF1 ZNF579 PCDHGB1 PRKAR1A RAD23B ORC3 PWWP2A CCDC117 GPHRB TOPORS ZNF490 HEXA WNK1 ACACA ZNF425 KAT6B ACSF2 PTPN23 CHMP6 H3-5 BLTP2 PTGES2 ZEB1 ACTR3C GSTO1 DHX35 TASOR2 RPS11 LRP11 TMEM203 HSPA13 WDR47 EFHD2 TRRAP ZNF331 ZNF248 PKD2L1 BIRC7 COPS9 SPATA1 AR RNF40 ZNF117 VKORC1L1 PDS5B ATP2A2 ADISSP DDX41 MNT DOHH ZBTB11 NCAPD3 CREG1 NID1 GABPA GTF2A1 PPM1D TTI1 OFD1 AP3M1 HEATR1 FIS1 VPS13D HAUS3 SASS6 ZNF507 ZNF567 PIN1 NPC2 POFUT2 TRMT1L DNAJC16 ZNF664 ARHGAP1 DHFR SMC2 KCND1 LSM14A SENP7 LARP1 EDF1 RASA1 B9D2 RGPD4 PCBP3 RALGAPA1 KLHL15 FUBP3 PIBF1 PAN2 NETO2 ZNF776 UPRT ABI2 DROSHA ZNF469 USP22 SERPINB6 EIF1AY SLC23A2 PTPN21 MTX3 RERE PFAS EGFR SLC26A1 COPA MTSS2 SMC4 WDTC1 RIC1 ZNF594 SLC25A11 CCDC124 EIF2S3 ABCA10 PCDHGA2 CYBC1 DNAJC14 ACADS PICK1 MSH3 AMIGO3 COL25A1 RANGAP1 ZNF345 DLG5 JAGN1 ZXDA ZDHHC17 BRWD3 MATCAP2 ZFP36L1 ZNF514 MCM8 EFNB2 PIGQ ARHGEF17 UROD PCDHGA9 FOXO1 NCOA6 TMSB10 CCDC171 RRP7A ASH1L ULBP1 TXLNA TSPO CMC2 ELOVL2 TIMM17B TWF2 FOXJ3 CASP2 DBF4B MTX1 R3HDM2 NEK9 TCN2 WDR83 ECI1 VOPP1 JRKL SDSL TJP1 ASXL1 DNASE2 AMIGO1 BRF2 BCKDK BICRAL CELSR2 RAB5B WDR82 YIPF1 DOCK2 H4C11 ZNF761 FOXN3 LPGAT1 VCL FAM120A CDC73 OR1Q1 DYNC2H1 TYMP ZFP91 RPS27A BMP8B TRAK1 GSTM4 SELENOS TAOK3 SMC1A POGZ HINT3 RC3H1 MYORG STXBP2 GTF3C3 MAP3K4 PRRC2B CREBZF FBXO34 FBXW11 C9orf72 CEP85 KCTD17 GATAD2A PDE3A TRPC6 PSMB8 BTBD10 MORC2 MDC1 MTRR NFKBIL1 LYPLA2 MLLT10 EPM2AIP1 LAMTOR4 TOR1AIP2 CEP290 SMG7 FAM193A SMG8 NFKB1 UBL5 FNBP1L WDR36 SZT2 CCDC82 AMDHD2 POP5 CHSY1 CBLL1 DAAM2 ANO8 RNF6 MRPL28 DIDO1 NFATC2 CERT1 USP7 NPSR1 ZCCHC4 SAXO6 TOMM6 FOXP2 RAPGEF5 PPA2 POC5 MAML1 SIN3B AP2B1 KCNQ5 FOLR3 TMEM131 ARHGEF7 LLGL1 DDX3Y FANCF SMC5 CTSH KPNA6 GPR173 OTUB1 PABPC4L ZSWIM6 NNT RPS6KB1 SIRT1 GSS GLYR1 CSTF2T AIRIM THOC2 XPR1 POLR1A UBIAD1 AURKC GPX1 NDUFA2 PPCDC LRRC28 ALDH16A1 E2F7 SP3 TNFSF12-TNFSF13 PIK3R4 KMT2C BTBD7 MED13L USF3 PREB TRIM67 HUWE1 SPIN4 THAP3 TMC7 ZFP90 JMJD1C GOLGA2 KDM5C ALMS1 KIF20A GLIPR2 POGLUT3 MTG1 UBFD1 EBPL ECHS1 PARL C19orf25 FBXL20 MON2 UGDH KMT2A WDR44 TMED7 PIH1D1 SH3D19 DOK6 PPIF IMPA1 TLR10 GPR137C CNST SLIT3 STT3A PCDHGB2 GUK1 TTC17 FHL3 HIP1 KLF10 KLHDC4 GTF2B MAP4K5 TSPYL4 SARS2 NDP ZNF551 HELZ KLHDC8B CDKL5 RILP CKLF CTSD BRINP3 TOB2 HNRNPUL1 C14orf119 EIPR1 PCF11 AGL MED13 GPATCH8 CBL SERTAD4 NDUFB7 ANO1 GADD45G PTGDS FAM111B ZSCAN25 TALDO1 NAGLU EGLN2 GMFG USP42 STK16 PPWD1 POLR2A IMPG2 CSNK1G3 OAZ2 TSPYL1 ZNRF1 CNTN4 ATP6V0C MPND PRPF31 GZMH FAM32A SETX MYO1B MRPL23 ZBTB41 ZNF654 SLC7A6 YIF1B CELF6 LASP1 BUD31 WDR3 RAD54B MRPL14 CHKB TNFRSF18 RCOR1 FNBP4 KLHL3 CCDC91 ZNF175 ITPKC TRMT10A ZNF827 TRAF6 EYA3 BACC1 NDUFB9 TMEM38A PCNT BPTF SLC68A1 ALKBH7 B3GNT9 PIP5K1A ZNF213 LRRC8A TRMT13 ZNF318 WDR18 YTHDC1 LY6H SEC23A AP5M1 PKD1 EIF4EBP1 LPAR5 EIF1AX CDK17 TOP2A SUGP2 DYRK1A BRWD1 NINJ1 FKBP8 MRPS25 MIA3 CYBA CEP350 ZNF217 STX16 TMEM101 SLC35E2B KDM6B TSC1 RASSF4 TFB2M IQGAP3 TMEM91 GATAD2B SAT2 ZNF280C RO60 PHACTR1 ACER2 BRD4 CTSB UTP25 DOCK9 ATP10D PRKAR2A PSMA5 ADAT3 DNAJC21 ZFR SLC25A51 PSMB4 HEXB EHD3 LYRM7 FBXW5 TBCEL FKTN NT5C TMEM147 REEP4 ZFY ACAP2 CWF19L1 NFYA EDEM3 TSHZ1 UBL7 UTP15 NCOA5 SYCE1L NUFIP2 ATF7 PRRC1 ZNF510 CARF EIF3K RPS6KA3 ADNP CELF1 DTYMK TAF4B AASDHPPT MRPL51 FAM20B WIPF2 FBXL8 TLR6 ATF1 BIRC2 CDON DNTTIP1 ATXN1L LRPAP1 OSBPL8 CEP170 USP31 PIK3C2A APC CCNT2 PNKP ZNF250 EIF4EBP3 TET3 R3HDM1 NDUFAF1 PPP6C ANKIB1 RBMXL1 SLC38A1 MSRB1 ZNF800 NUBP2 NUP153 FBH1 PMS1 BNIP1 EVI5 POLR1B RFX1 PPFIBP1 MED12 ROCK1 PSMD13 ERGIC1 TEX261 EFCAB7 SCAI ZKSCAN8 PCDHGA12 MCAT SPRTN TMEM168 ATOX1 UBR3 APPL1 AKR1A1 FAAP20 TRPV1 TTC13 CTNND1 CD14 SYNGAP1 CIMAP1B LRMDA LSM5 SDHB TMEM234 SCAF8 SYNJ2 COQ4 THRAP3 RANBP2 CAPRIN1 NUCB1 DYNLL2 GXYLT1 SKIC3 DCAF1 MTBP P4HB FBXO21 MRPL12 TIRAP TSTD2 NAPA RPSA CREBBP UBAC1 CIAO2B RALGAPB CCDC12 USP45 BRPF3 UCK1 TLN1 COX8A STAU2 RDH11 ZCCHC9 KATNIP RABGAP1 C2orf69 CCNK CEBPA LYSMD3 MGAT2 IFT172 GPR75 MYL6 ATF2 EIF3G BICD1 SAT1 KDM4C PSMD9 KPTN ZNF423 TUT7 TMEM263 CEP295 IFT70A KCTD18 DIABLO PGAP1 PABPC3 TIMM50 KLHDC1 FNIP1 MAN1A2 MRPL54 CST3 ARMCX3 ELOVL5 PIP4K2A ODR4 CEP192 SVIL PPME1 ZNF326 USP37 EXOC4 SLC15A2 RENBP NEDD1 IFNLR1 MOAP1 ELK1 WDR13 PRIMPOL PSIP1 SNRPD2 SOCS6 RELB EHMT1 ZC3H11A RB1CC1 HLA-A ZDBF2 SLC49A3 ZNF782 NUMA1 COX5B ZDHHC23 ATP6V1D SPECC1L TMEM205 CHM ATE1 LMBR1 APOOL SRD5A3 CCDC18 TMEM123 RALGPS2 FRS2 OR1J4 TSPAN4 AGFG1 INTS8 BLZF1 RNF126 AMMECR1L ATP1A4 DDX3X PABIR3 USP51 GPATCH3 AMER1 PLSCR4 PLAAT4 GNPDA2 SCMH1 ANXA11 LIN9 CHCHD2 LSM1 WAC CUEDC2 CENPL RBM15B RNF170 WDR45B RRP36 NLGN3 TAS2R42 NUDT16 TMEM131L TMEM219 PSMD10 KANSL1 ETFB CELSR1 DHPS VAMP8 NR3C1 STX18 S100A16 PPTC7 POLB PPP1R13L RAB2B ZNF445 ANKRD39 CEP104 ZXDB RBM27 ZNF687 FILIP1 SMIM7 RAB24 AIF1 ACAA1 AGAP5 PPFIA1 FBXO3 IL18BP CLINT1 B2M OSGIN1 MED14 ZNF426 EDRF1 PHF6 TTC14 ZNF420 MARS2 CBX1 SOX30 DIMT1 RCOR3 PUM1 PSMB10 HERC2 REX1BD ADCY10 EFCAB14 ACTR1A ARFRP1 MT1E RABL2B NTMT1 DNAJC17 TCIRG1 COMMD4 EP300 PPP1R3D SSH2 TBXAS1 WDR88 BRMS1 ARHGAP5 GSTCD TXN ZNF608 FTO OSBPL9 SLC10A7 PNN EXOSC10 KBTBD7 RNF41 S100A13 TRAPPC2 NIPBL CSTF3 GNPTG NEO1 TMEM245 ABHD12 DMXL1 NCOA7 CASP8AP2 SEMA5A MESD CDK13 PPP2R5E TGFBRAP1 DHTKD1 MBNL3 ZNF92 TMEM64 SMIM12 MCCC2 PALB2 LMO7 ACVRL1 ALKBH5 ATP6V1F OR2A1 AP1G1 RALGAPA2 ATP2C1 BDH2 ABL1 VAMP7 ZNF461 ANKRD42 IFT81 ZNF627 ATP11B EXTL2 PCDHGB3 FOXRED2 ATP6AP1 GNRHR PGP PTAR1 CWC22 ZMYM5 XRCC6 TRIM52 FCHSD2 SAP130 ZNF335 SERPINB4 WDR20 MRPS11 DUSP23 CIRSR BIRC6 SLCO2A1 SPOP CCDC159 ZBTB39 TAOK2 LST1 DCXR FNDC8 ASAP1 TRIM32 ETS1 RAD17 PHF8 TMEM176A NOC4L SUZ12 URM1 TMEM59 TSC2 IFT140 STAP2 UFL1 ARRB1 ROCK2 YEATS2 HECTD4 TNRC6A HMGCL LEPROTL1 PLA2R1 RPGRIP1L STOML1 GPX4 ITPA TUBGCP3 EMC1 BROX RPS4Y1 UBE2S TUT4 CCDC39 SPATA2L KCTD16 ARL6IP4 RBL2 ACLY RNF181 ATP7A IFT54 C8G PIKFYVE LAMTOR5 KDM1B TWSG1 PRRC2A KIAA1143 OGFOD3 PRKD3 FANCM QDPR ATXN7L3B RNPC3 OTUD6B CBR3 RAB41 H1-4 RNF38 TBP XRN2 ZNF688 OTUD3 OSBP PPP1R15B RAB20 EEIG2 ANKH C1QA HGSNAT TRIM62 VPS18 AGGF1 ZNRD2 COPE ZNF142 SRP14 GK5 NEK1 CDIN1 FAM149B1 NFAT5 DDX59 SEMA3G RAB23 ZNF367 PM20D2 SCAF4 UBR5 TXNRD2 MTCL2 TSSK3 KDM5D GPR34 SPOPL KDM3B CAPN7 LTB4R2 TOP1 PHF12 SNX19 PARD6B ZNF703 YLPM1 KCNV2 UTY RMND5A ANTKMT PDS5A TRAPPC2L BRCC3 USP35 ZNF689 PACS1 ZBTB21 ZBED4 PPIP5K2 VIRMA SRCAP TMEM39A CTR9 TESK2 ANKHD1 PRDM2 RRAS GSDMD PEDS1 CPLANE1 SYNE1 USP54 ATP6V0B FAM168B BRIP1 TARBP2 MARCHF2 EMC10 NOP53 EPB41 ANAPC1 C1orf122 TIMM13 AHCTF1 KAT2B KARS1 SH3RF1 CA5B H3C7 RUNDC1 EMC3 ALDOA ZFAND4 INTS2 STS ZNF704 SNX21 PTRH1 ZSCAN30 PTK2 KIRREL1 PPIL4 UBXN1 ZNF747 DCAF5 TRPM7 MAPK1IP1L DYNLT3 ZNF835 KCNT2 CBFA2T2 BLOC1S1 USP9X DCDC1 SULT1A1 PRKG1 TRMU ANKRD40 MAGI2 EVA1B MRPL27 BRMS1L TOMM22 RAB33B CARNMT1 GORAB TRIM26 SOX15 CRKL PATL1 H2AC14 DDX6 CISD3 TXLNG EIF4G3 ACP2 CIT CPNE9 MPRIP PLAGL2 CZIB OAZ1 TCAF1 KLHL32 LAMTOR2 NPHP3 PTPA SSH1 NUP214 MEN1 PDXDC1 DCAF17 ELOB ZNF236 USP6 KICS2 FBXW8 AK8 AKAP1 MED17 PJA2 KAT6A PIP4K2B LCE3A ZNF548 NCAPH2 HIGD2A CCNYL1 SLC35D4 ZBTB33 PRKAB2 SLX4 CHMP2A PCDHGA3 CINP ATP8A1 FRYL TNPO1 ZNF529 NCLN REV3L MOB2 ST6GAL2 ABRAXAS1 RPGR DCAF10 ORM1 WFDC10B GABRR2 ZMYND8 BCAP31 PRRC2C IFI30 USP34 YJU2 ITPRID2 GADD45GIP1 YTHDF3 FPGS COQ8B UBA52 FBXO38 UBE4B HAS3 SLC26A2 STAU1 PHF3 EMSY NFXL1 DPY19L3 USP28 RPS19BP1 TBC1D5 ZNF623 USP25 ABCD4 RLIM CD300LF MFN1 C1orf198 GMFB NUMB CDC27 CD81 PSMB3 TMTC4 IFT56 EMC7 ZNF813 PCP4L1 ZCCHC3 TXNDC16 PRDX1 ITLN1 BLVRA ZC3H12D MEX3D NPAT LANCL1 PHF20 SNF8 PRDM4 ABCC9 MAU2 ABT1 NR1H3 AGO3 ZBTB35 TRIM37 FAT4 APRT SETD5 PRIM2 OGFR PRICKLE1 MTR CTAGE1 PSMA7 TIPE2 ATRN DISP2 CFAP97 ASB6 PDZD7 FAT1 DOCK11 VPS33B TMEM160 CPEB2 PCNX4 CDH6 ZNF532 S100A9 STX17 ALG13 PCDHGB4 TAF1 ERCC6 SP2

Column: media-1.xlsx-ESCA-gene
Caption: identified as “male-biased”, while those negatively associated with high TSI were identified as “female-biased” (**Supplemental Table 2**)
Genes (1469): MARK1 SST RFX8 SPINK13 GOT2 NHERF2 FA2H NFIB SAMD10 NUSAP1 HPS1 ABHD18 NCBP1 B3GNT6 CENPF CABLES1 JUND PSMD12 HMCES TBCE ENTREP1 MXD4 RAB11FIP4 GPC2 ZNF721 ABCA13 MNAT1 NSMCE3 MYBL2 MRPS33 PRPF4 TNNC1 DRG1 CDK5 ADAM12 RPA1 BRCA1 ACTL6A SLC4A4 PIWIL4 STX7 MBNL2 SNU13 CDC6 NR0B2 EN1 G2E3 HNRNPA2B1 PCYOX1L PHF5A HOXC8 PACC1 KCNN4 AUNIP WT1 GUCA1A PIK3C2A CD164 GRAMD2B PMS2 RFC2 CHRNB4 CCNH RFLNA RPGR SLC44A4 CABYR MAP6D1 SERPINA5 FSCN1 MINDY3 NENF AHCYL2 ENTREP3 TMTC3 STAT5A PSPH VILL UBE2S EIF2AK3 DPYSL5 GLA ERG28 TRMT5 ACYP1 INTS2 KIF23 GPI ZBED3 RUMY4 WNT3 SNW1 BOD1 RASSF6 MYO5B BICD2 MFSD2A CSTF2 HRG P2RY14 ZMYND19 ANXA8 ST6GALNAC3 SERAC1 HAT1 CFAP144 DDX3Y CENPN CENPW RNF168 GRIK1 C11orf87 HAUS2 ERCC6L CENPI POLR3C CYP19A1 SIX1 SRL CBY2 SAC3D1 RIPPLY3 R3HDM1 GALNT9 PCGF3 DDX49 TPCN1 B4GALNT1 VAX1 TMEFF1 C1QTNF6 ACBD6 WDR89 TM4SF19 TMEM17 DTX4 GPR50 COQ2 ATP6V1E2 FRMD1 CLIP4 CHST1 CYP4F11 PCGF2 KLHL12 WNT7B TIPIN SMPDL3A BLVRA DIP2B PDIA2 CEP20 RAB27A CELSR1 C9orf78 AP2M1 DOK7 TEX10 HSP90AA1 COA1 TMEM9 ZFP92 MAGEF1 MYRIP FANCA UNG SLC25A17 KCNA7 SLC38A7 KIF22 TCP11 MSANTD2 MRM2 UBE2A INHBE MRPL51 USP53 CDC20 ADAMTS9 ASF1B MAD2L1 ZDHHC12 RABEPK F2RL3 MIS18A KDM5D H3-5 TMEM129 AURKB ALX1 PRR5 KNTC1 NECAB2 CMC2 SLC25A43 GHRL RNF4 MYO5C DNALI1 TANC2 AGR3 CLK4 EFCAB11 CDCA2 CMC4 FBP2 BIRC3 OLFM4 SPC25 DTL ORC1 SGK2 C1orf53 NVL TCN1 NUDT1 MEGF9 KCTD14 RHOF NKX2-8 DMRT2 KLRG2 SVIP TMEM107 ANP32B TMC5 SPNS2 COL7A1 NUP188 CKAP2 SLC16A13 SIDT1 KREMEN1 PTTG1 MCM6 ZNF746 PYCR2 SLC15A2 ACACB ZNF776 FBF1 KRTAP4-1 MED12L PHAF1 RAD51 MUC6 F12 FEM1C PRG2 SIK2 RNF103 DEGS1 CLPS ACOT11 TOMM22 ESAM PRMT5 MAGI1 TRPM1 MGME1 ADCY6 KCNA5 CDCA4 PTGR1 MPC1 H3C14 ABCD3 HDC RRM2 GGCT GAK SCNM1 AP4S1 MAN1B1 C14orf180 CDCA7 HAUS8 TRIM59 SPRY1 CLDN18 DGKD NLRP6 SCD EN2 SGSM3 RIMBP3 SCT LMX1B GKN1 USP9Y POMT2 TMEM252 RUVBL1 TMTC2 PSMD2 BCL2L15 AHSA1 SHOC1 PSMB4 ALYREF MED27 PCNA PDK4 POLE3 MOB3B ZNF319 KLHL41 WBP1L YTHDC2 HMMR DYNLT4 CENPA SNCB TIMMDC1 RUMY2 PFDN2 CREG1 POLD1 KLC3 TEX29 POMC BOLA1 CDH24 SIK3 NUP85 DNLZ CAPS AKR1E2 MRPL47 CAPN13 BCAP31 TNFSF13 UFD1 KIF13B ACSM1 RGS19 HIGD1A WSCD1 MSLN DBF4B PKHD1L1 NETO2 PRIM1 HMGB3 HPRT1 CIDEC MELK ALKAL2 MTFR2 PSCA TMX1 PRKAB1 RAD51AP1 RBM47 SUMO2 LTB4R MRPL24 ASPM BCL11B PCSK7 NKX1-2 HNRNPL MINDY1 CPNE8 SMIM29 CBR3 SSBP3 LMTK1 MUC5B PLEKHA7 FUT4 CST1 CLDN23 MAT2A BTNL9 GATD1 PLIN1 ILF2 DONSON AKR1B1 SNX9 CENPH EZH2 ZFP64 RUMY1 GNB1L MCM5 SORT1 TRIM65 WDR72 STX18 CFAP20 POU5F1 NCAPG2 ALDOC CDON ASF1A SLC3A2 TOB2 MND1 DCAF12L1 DKC1 TIPRL RALGAPA2 SLC27A3 CAVIN4 TMPRSS2 TMEM237 TCHH YWHAG AKR7A3 NAE1 UGT1A6 FOXE1 TOP2A FIG4 CNIH1 NTMT1 RFPL1 OIP5 FAM169A SULT1C2 FOLR1 TRIB1 ORC6 NOSTRIN ABCF2 ZDHHC18 HAUS7 C12orf56 IFT38 TMEM60 CAB39L PIMREG MYCL USP39 SCP2 BUB1B WDR5 CLEC1A PIR NOTUM PSMA6 UBXN10 LRRC26 AJUBA FXR1 UGT1A3 ATP4B PROM1 FANCE KLHL25 ATP1B3 YY1 KCNQ1 PSMD7 SMC4 FASTK BRD7 TOPBP1 SRXN1 ZBTB7A ACHE IRAK3 ZWILCH TIGD1 TMEM116 NLGN4Y CDHR2 GINS1 PTPA ZC3H8 DEPTOR ACOT13 HYAL3 HJURP TCOF1 NUDCD2 SEC24A CDCA7L JMJD1C NSUN5 FANCG INVS RAD51C YEATS2 GSTO1 C16orf89 APOC2 NUF2 FAM117B TK1 CACYBP NKRF SMPDL3B TAF1A DMXL1 PIGL PHLDB3 SHROOM3 LMLN ANXA8L1 TBX4 MSRB1 SUMO3 SEMA4G LYSET UGT1A5 HS6ST2 SRP9 HOXA10 RECQL SET BTNL8 HTATIP2 SREBF1 NOTCH4 HOXD8 GGH CYSTM1 HOXD11 SLC5A12 ADAT1 BLM SAPCD2 FGF19 KIFC1 TYMS ARHGAP11B DNAJC22 RIMBP3C CCNE2 FZD2 PGD HAUS4 CAMSAP2 CHAF1A UGT1A7 DLGAP5 UMODL1 CDHR3 E2F2 COL11A1 HOXD9 APOBEC2 CNPY4 FCF1 TFF1 RBM8A TSPAN33 PRDX1 NKAP PRPSAP2 EIF2AK1 COL27A1 B3GAT1 TMEM209 IPO9 SMG8 LMO1 CLMN RBL1 DOP1A ATP7B LY75 DMRT3 EIF3D FNBP1L FANCC GCLM HBA2 TIMM10B TMEM220 ATXN10 C2CD2L KICS2 TBCCD1 DSCAML1 RAD51B TCF15 SYT14 SLC38A6 TMEM132C ZG16B KALRN WDR53 TKT TMEM201 KIAA0040 XPO1 GAL3ST4 TARBP1 EPHX1 TRIM8 RILP RFC4 RAB9A XRCC3 CCDC86 PSMB5 ALG9 FZD9 FNTB DMP1 DTYMK HOXD13 G3BP2 PAQR8 PRR11 RHEB NECTIN1 ERN2 BOLA3 LTB4R2 ANLN CCNA1 SKP2 SNX6 MACIR KLF2 MRM1 EXOC3L4 CELA3B GMNN TUFT1 C9orf43 PRC1 CDC45 LRRC8D EIF4A3 TOX3 AMY2B TTC5 GAST IBSP HSD17B2 DHODH WDR76 ZFY GCLC CGB7 SNTG2 GJB7 PTBP3 PIGR SKA3 ZNF280C PSD2 PSMD10 ZFYVE27 PARD6B GINS2 ATP6V1E1 SLC12A8 TXN ZNF488 FAM163B RMI2 TMEM260 GTPBP3 HS3ST1 SERTAD1 HDIP1 G6PD UVSSA ECT2 SLC41A2 CIP2A KTN1 POLQ LAMP3 TSPAN3 RAD54L CLSPN ERICH6 EIF2AK4 PLAU STEEP1 MED6 FAM3D STK40 RORC THOC3 SCGB2A1 KCNJ13 SPTSSA SNED1 PSMB7 KNSTRN ULBP2 NT5M SLC7A11 PPP1R3B FDPS LYSMD3 CENPP NUP37 GRM5 MPLKIP GTSE1 COL10A1 CALCB SNRPA1 ADGRG2 CDK2 ANXA11 CDC25A ARL14 PDE4C TM9SF3 PARD3B LRP8 ECHDC2 HID1 SELENBP1 MUCL3 PWWP2B CRACR2B TNXB VBP1 PFN2 C6orf58 WNT5A NTF4 STARD7 MIP FBXO43 KLHL30 SERPINA4 PCDH1 DENND2B SLC71A2 RHOV ESRRB EPB41L4A RHBDD2 DNMT3B MAPK12 SKA2 SPRY2 TENT5A NDC80 FEN1 TNFRSF10D XRCC2 PSMC1 SLC12A2 INPP1 PPP1R1B NAA20 TPX2 FIGNL1 UGT2B15 C6orf89 AIFM3 CCNB1IP1 ZNF33A CCL14 CCNQ PGA5 FOXRED2 DELE1 LRRC66 FHIP1B MSH6 SLC9A1 KIAA0232 UGT1A9 LRRC31 BTBD9 TUBGCP5 ODF2 MCM10 AFF1 ARHGAP11A MAEA ADGRL2 CAPN6 FAM234B NELFCD SLC2A1 RMI1 DLX4 CHIA CSE1L TMEM41A NEDD8 NONO VMA21 GMDS ENTPD6 ZNF432 PGK1 IL40 SLC26A7 CEP128 MPP4 GINS4 MSANTD3 KRT17 PNPLA2 CHDH CTSC PPFIBP2 GMPS RTN4R NUP93 ECE2 AKAP19 CAPN8 EIF1AY PDE8A SAMD1 PGPEP1 FLAD1 FGD4 ADSS2 CACNA1B FBN2 ALDH2 WDR4 FOXL2 SECISBP2L NOL11 NCAPD2 PES1 WDR37 PLEKHA6 RGL3 SGO2 GALR1 SLC30A3 STX12 WDR62 CPSF3 BIRC5 EXO1 LYVE1 CCDC77 AIMP2 CEP19 CDCA5 KPNA2 PSMD14 NKD2 APOC1 TTC39A REXO4 PGBD5 CLEC3B RPA3 RCC2 TRHDE RAPGEF3 TMBIM1 GUCA2B CCDC186 NXPH4 S1PR5 ZNF558 UGT2A1 SMIM24 FAAP24 VPS72 PARM1 HPSE RPP40 DLX6 SEMA3B CGB2 EME1 SIGIRR GABRP SAXO4 INPP5E NKX6-2 LIMK1 HMGCS2 TICRR MT1M PSMC6 LSM5 SNAP47 E2F1 KNL1 TIRAP KLF6 TMEM270 CELA3A UBE2T PBK ADGRV1 ADSL DOK4 RTRAF AGA CCDC6 PPIA MLIP RFX2 FANCB HASPIN STC2 BCKDHB DNAJC9 KRT34 SYTL2 TSPAN12 GGT1 LGR4 GAS2 PSAT1 VPS37B TIMELESS SNAPC1 GATA6 ROR1 DUSP9 RELL1 HBB RAD54B ENPP6 CCT3 TUG1 KIF20A TOP1MT REEP3 UHRF1 GLE1 PTPRH XPNPEP3 FBXO45 INHA ITGA9 STMN1 CACFD1 TNS4 ZNF367 SLC52A1 CALY RCCD1 ANP32E PSMA7 SPC24 SIRAL1 RPS6KC1 ZNF234 PANX2 RANBP1 VSIG1 NCMAP SF3B4 CKS1B RFC5 ACKR3 HMGXB4 LSG1 TEAD4 RANGAP1 TROAP ZNF493 RECQL4 PSMA3 CENPL ZP3 GABRR1 RUSC1 DUSP8 ADD1 PPIAL4G EFCC1 CFC1B RPL3L GPD1L MTX2 CDK1 AKAP13 UBXN2A RNF187 HPGD MC1R CDC42EP5 KIF4A PPIAL4C EIF5 IAH1 SLC49A3 KIAA0319 MGAT4A DDX39A TMEM81 TOR3A CIBAR1 MUC1 RIT1 CEP55 SLC1A1 RAD23B RFWD3 TIMM9 SLC44A2 A4GALT CBX1 SRGAP2 PHF7 ARHGAP17 CMPK1 ACSM3 P2RX2 ADAM17 SKA1 FOXL2NB TBC1D31 MAZ LMBRD1 CSRNP1 IGFALS PKMYT1 POLE2 HAX1 NR3C2 TRUB2 ENTHD1 BFSP1 GKN2 GNGT1 SH3BP2 CAPN5 TSPAN8 CACNG4 S1PR1 SH3RF1 USP54 PGA3 APTX ISY1 CRTC1 PRIM2 PIGC DDIAS SRRM3 PIGX EFCAB14 BRCA2 CUX2 TSPAN1 ULBP1 BCAS1 CHP2 PYGO2 ADAM28 ANAPC7 VANGL2 DEAF1 FADS1 PIAS1 BTBD3 PNRC2 SH3BGRL2 VSIG2 CPAMD8 DEPDC1 PRRT2 ATP23 L3HYPDH PTDSS1 ARHGEF12 CTHRC1 FAM193A TMEM175 CAGE1 USP14 UCN2 NUP133 CNIH4 AFF4 TBX15 RNASEH2A THRB ERH PIK3R3 CENPM KIF4B APEX1 WDR13 ABCA1 GJA3 RPH3AL RDH5 SPATA6 IKZF5 CIMIP5 PPDPF TSEN15 C10orf90 FIRRM DVL3 BPIFB1 CBX2 ERN1 TRNP1 NUCKS1 NOX4 TRMT1L RAP1GDS1 FANCD2 MYOM1 KMT5B SPAG5 SLC3A1 CKAP2L CILP2 PRSS1 FOXP1 GPT XRCC6 SHCBP1 SELENOI RPS27L MCM4 CA13 EHD1 CCL26 PTGES3 UGT1A4 STN1 RPL39L PTK7 ATP4A TCF20 CLDN20 CCT5 SLC1A5 H2AZ1 MLXIP NUP205 INTS7 TRIM37 NTMT2 TMEM183A CIMAP3 AK9 UNC119 HAP1 SLC1A4 SCO2 LIG1 HNRNPC MAN2B2 SLC47A1 CCNB1 ENOX2 EZR TMEM161B ZBTB16 PGCKA1 COA6 MAP4K4 MSANTD1 SH3TC1 LRCH1 FOXP4 CCNA2 CCKBR UAP1L1 SNRPE RBM34 PCLAF SOX8 KIAA0319L SYNJ2 NR2C2AP RPL26L1 SMC6 ICA1 RUNX1 PDCL ADGRG6 POLD2 TRAIP PSMD11 FBXL13 STX19 MADCAM1 CA3 NCAPH MGRN1 LURAP1L PARP1 SNRPG PCARE ENTR1 KYAT3 NUDT2 LRR1 HNRNPU UBE4A ZDHHC8 MELTF CHEK2 HOXD10 SLC14A1 MARCHF10 COL24A1 PGA4 GCOM1 SIVA1 PRPS1 TAPT1 TRMT61B ODC1 CNTN5 DDX3X GCSH IBTK RCHY1 GRIA4 FAM174B INIP DESI2 NHLRC1 ABHD4 PSMD4 AQP5 RHNO1 XPR1 HNRNPM NKAIN2 AMZ2 DLGAP3 MMP11 SPATA18 RRAS BLMH MMS22L ZNF266 MMP12 XXYLT1 TPI1 RAE1 EXOSC2 LGALS4 HOXB7 PPT1 PRDM13 SLC7A5 TIMM8A CCSAP USP5 KIF11 SLC18A2 CBX3 MON2 CDYL LAS1L KLHDC7A ZNF506 PARP2 GPIHBP1 CHST14 KCNQ4 SGO1 FGD5 CENPU FAM107A GSTP1 HIBCH CCDC125 PLIN5 MTHFD1 TADA2B FKBP3 BEND6 PEDS1 SWI5 XPOT WDR12 SYTL3 SPTBN1 FKBP15 PSMC3IP PTPN20 LGALS8 HOXA1 PPP1R1A CRY2 USP47 UBE2C SEC14L4 IL31RA DUS4L FRMD3 ZNF410 MMP17 OGFOD1 ALG3 CEP85 CETN2 WDR54 DTD2 WDR1 SH3GLB2 C1orf35 CTSE CSPG5 CKS2 C7orf25 SLC47A2 ELP1 WDHD1 EID3 SNAPIN ARTN MTERF3 ZFP36L2 KYAT1 RTCB MYRF SLC60A1 RAMP1 TEDC2 RNF19A ADCYAP1R1 TNFRSF18 TSPYL1 LIPF KRT31 MRPL9 SEPTIN3 EFCAB3 ST8SIA2 SRRM2 CKMT2 KIF18B SHOX2 CHAD MROH7 NGDN OR5M11 TP63 NTPCR BRAT1 USB1 TJP3 SYBU APOLD1 XKR8 CREG2 MOBP CBR1 RAD1 TBC1D2 LAGE3 C1QL3 RNF20 P2RX1 ARRB1 SGMS2 KCTD17 TFAP4 LDLRAD2 MYO15B CDPF1 STX6 SH3BP1 ME3 TMEM100 CALML4 LHX2 CDT1 FZD10 SLC29A4 ALDH3B1 RYR1 NEIL3 EIF2S1 SMC2 DMRT1 DNMT1 BAZ1B NAA30 DUT METTL4 FNIP2 DHX9 MCM2 HELLS KRT74 DMC1 BEX3 RPS4Y1 CRKL ARHGAP26 IQCK CDC7 LRFN1 ABCC1 C5orf34 DVL2 HAUS1 TMEM139 VPS11 TGM4 PNPLA7 DLL3 KIF3C ADCY3 UBE2J1 DPF1 DYNLT2B PLS3 C21orf58 WNT3A ZFAND2B NAV1 UTY SPP1 PSMG3 TFF2 PDILT MASTL CCDC177 ST6GALNAC1 TMEM203 KCNC4 PIGW SOST MGAT3 MAGIX GINS3 SUPT16H CARMIL3 FAM89A CHAF1B IP6K3 NYNRIN HROB KIF14 MIA GFOD1 REEP4 NWD1 PRAME SFXN1 E2F7 PRR15L ARFIP2 KIF26B FANCI AKR7L AP2A2 HBA1 ZNF639 KIAA0930 ABCC11 NEK2 MAN2C1 POLR1F NOTCH3 FOXM1 ARL6IP6 CDKN3 OR11H4 ZNF114 OSBPL5 TDP1 PTER RACGAP1 MGAT5B
